Gene lists read by software from the paper's tables and supplementary files (Rummagene). Names were converted to human gene symbols, whatever the organism studied; row order is not kept.

Genes (12): MMP10, MMP12, MMP13, MMP14, MMP17, MMP2, MMP26, MMP28, MMP3, MMP7, MMP8, MMP9
Column: ijms-21-06805.nxml--MMPs
Caption: requires further investigation. The diverse functions of various MMPs in cancer are described in **Table 1**  Diverse matrix metalloproteases (MMPs) with either tumor-promoting or -suppressing functions in different types of cancerMMP-1MMP-2MMP-3MMP-7MMP-8MMP-9MMP-10MMP-11MMP-12MMP-13MMP-14MMP-17MMP-19MMP-26MMP-28

Paper: PMC7555822
